Paper: PMC7227653
Gene lists read by software from the paper's tables and supplementary files (Rummagene). Names were converted to human gene symbols, whatever the organism studied; row order is not kept.

Column: peerj-08-9153-s003.docx-0-Gene_symbol
Caption: clustering based on modulation of expression. A list with complete data is provided in **Table S1**  List of gene array fold change regulation relative to 2D group  Click here for additional data file
Genes (88): DNMT1 TWIST2 CXCL8 ITGB1 SAV1 JAK2 FOXA2 PLAUR ALDH1A1 NANOG NFKB1 EGF IKBKB ITGA2 KIT GSK3B KITLG ABCB5 WWC1 FLOT2 NOS2 SNAI1 EPCAM NOTCH2 DLL4 PLAT CHEK1 LIN28A MAML1 LATS1 POU5F1 ITGA6 LIN28B CD44 PTPRC STAT3 HPRT1 WNT1 DLL1 ABCG2 CD38 DDR1 ZEB2 MUC1 MYC SIRT1 ERBB2 PECAM1 KLF4 GAPDH THY1 AXL FZD7 ITGA4 ALCAM ATM ATXN1 MYCN YAP1 ZEB1 B2M BMP7 DACH1 NOTCH1 CD34 DKK1 MERTK RPLP0 SOX2 FGFR2 WEE1 BMI1 MS4A1 JAG1 ETFA TWIST1 CD24 PROM1 ACTB GATA3 PTCH1 SMO ID1 KLF17 ENG TGFBR1 FOXP1 HDAC1
